Source: Rummagene, which extracts columns of genes from supplementary tables. Genes are given as human symbols even where the study used another organism, and not in the table's order.

Genes (5): BRCA2, MUS81, RBBP8, TP53BP1, XRCC2
Column: thnov15p3055s1.pdf-4-NBN

Genes (273): ABRAXAS1, AEN, ALKBH1, ALKBH2, ALKBH3, APEX1, APEX2, APLF, APTX, ASCC3, ATM, ATR, ATRIP, ATRX, BABAM1, BABAM2, BARD1, BCAS2, BLM, BRCA1, BRCA2, BRCC3, BRIP1, CCNH, CDC25A, CDC25B, CDC25C, CDC5L, CDK7, CETN2, CHAF1A, CHEK1, CHEK2, CLK2, CUL3, CUL4A, CUL5, DCLRE1A, DCLRE1B, DCLRE1C, DDB1, DDB2, DMC1, DNA2, DNTT, DUT, EID3, ELOA, ELOB, ELOC, EME1, EME2, ENDOV, ERCC1, ERCC2, ERCC3, ERCC4, ERCC5, ERCC6, ERCC8, EXO1, EXO5, FAAP100, FAAP20, FAAP24, FAN1, FANCA, FANCB, FANCC, FANCD2, FANCE, FANCF, FANCG, FANCI, FANCL, FANCM, FEN1, GADD45A, GADD45G, GEN1, GTF2H1, GTF2H2, GTF2H3, GTF2H4, GTF2H5, H2AX, HELQ, HERC2, HES1, HFM1, HLTF, HMGB1, HMGB2, HUS1, IDH1, INO80, KAT5, LIG1, LIG3, LIG4, MAD2L2, MBD4, MDC1, MGMT, MLH1, MLH3, MMS19, MNAT1, MORF4L1, MPG, MPLKIP, MRE11, MRPL40, MSH2, MSH3, MSH6, MUS81, MUTYH, NABP2, NBN, NEIL1, NEIL2, NEIL3, NFATC2IP, NHEJ1, NSMCE1, NSMCE2, NSMCE3, NSMCE4A, NTHL1, NUDT1, NUDT15, NUDT18, OGG1, PALB2, PARG, PARP1, PARP2, PARP3, PARP4, PARPBP, PAXIP1, PCNA, PER1, PLK3, PLRG1, PMS1, PMS2, PNKP, POLA1, POLB, POLD1, POLD2, POLD3, POLD4, POLE, POLE2, POLE3, POLE4, POLG, POLH, POLI, POLK, POLL, POLM, POLN, POLQ, PPP4C, PPP4R1, PPP4R2, PPP4R4, PRKDC, PRPF19, PTEN, RAD1, RAD17, RAD18, RAD23A, RAD23B, RAD50, RAD51, RAD51B, RAD51C, RAD51D, RAD52, RAD54B, RAD54L, RAD9A, RAD9B, RBBP8, RBX1, RDM1, RECQL, RECQL4, RECQL5, REV1, REV3L, RFC1, RFC2, RFC3, RFC4, RFC5, RIF1, RMI1, RMI2, RNF168, RNF169, RNF4, RNF8, RNMT, RPA1, RPA2, RPA3, RPA4, RRM1, RRM2, RRM2B, RTEL1, SETMAR, SHPRH, SLX1A, SLX1B, SLX4, SMARCA4, SMARCAD1, SMARCC1, SMC5, SMC6, SMUG1, SOX4, SPO11, SPRTN, SWI5, SWSAP1, TCEA1, TDG, TDP1, TDP2, TELO2, TOP3A, TOP3B, TOPBP1, TP53, TP53BP1, TREX1, TREX2, TTK, TYMS, UBE2A, UBE2B, UBE2N, UBE2T, UBE2V2, UIMC1, UNG, USP1, UVSSA, WDR48, WEE1, WRN, XAB2, XPA, XPC, XRCC1, XRCC2, XRCC3, XRCC4, XRCC5, XRCC6, YWHAB, YWHAE, YWHAG, ZSWIM7
Column: thnov15p3055s4.xlsx-total_DDR-total_DDR

Genes (20): BARD1, BLM, BRCA1, BRCA2, BRIP1, EME1, GEN1, MRE11, MUS81, NBN, PALB2, RAD50, RAD51, RAD52, RBBP8, SLX1A, TOP3A, TP53BP1, XRCC2, XRCC3
Column: thnov15p3055s4.xlsx-total_DDR-Core_HR

Paper: PMC11898288
